Paper: PMC9965891
Source: Rummagene, which extracts columns of genes from supplementary tables. Genes are given as human symbols even where the study used another organism, and not in the table's order.

Column: life-13-00569.nxml--Function
Caption: proliferation, development, and possible reprogramming of the cardiomyocytes are summarized in Figure 2 and **Table 2**  MicroRNAs involved in heart regeneration, their target, and their effectDELTACDK9GATA4HAND2HSP70RALDH2IGF2BIGF1FRS2FOXP1HDAC4NKX2.5CCND1NANOGOCT4TROPTA-ACTININKDM6AKDM6BTBX5MEF2CLATS1CHEK1CDC2ABIRC5SPAG5FOG2S1PR1BIMPTENCCNB1CDK1WNTCTNNBSMOTGF-Β1FBXW7WNT4NOTCH2GLI2RHOBTB1C-SKINOTCH1FOSABERBB4KMT5ASUZ12ISL1SFRP5HCN4MYL2IRX4BMP2FGF8CX43CTNTPGAM1GJA1SRFCCND2IGF1RVEGFCTGFFGFR1PP2ACTBX18MEIS2CYCLIN ACYCLIN BCYCLIN ECDC2CDK4PCNACDR1TBX1CACNB2.2CACNB4BCACNA2D1WNT3CLIC5HOMER1CD151CACNA1CKCNJ2SCN5AJARID2MST1LATS2MOB1BMYH6MYH7ACVR1CDK2MYOD1MYOGTHBS1COLLAGEN ICOLLAGEN IIISMAD2SMAD3A-SMAEPHRIN-A3CTCFSFRP2A-MHCΒ-MHCACTC1TNIANPBNPACTA1MHC-AMHC- ΒCX-43KIR2.1HIPK1HIPK2HMBOX1P27WEE1CCNE1CCNA2E2F1E2F3BMI1CELF1DLL1HES1CITED2ERFI1PPP1CBRERESTAT3POSQTCTNICDK6MYOD
Genes (17): DOT1L, EP300, HDAC1, HDAC2, HDAC3, HDAC4, HDAC5, HDAC9, KAT2B, KAT8, KDM4D, KDM6A, PAXIP1, PHF8, RIOX1, SIRT1, SIRT6

Column: life-13-00569.nxml--Affected_Gene
Genes (103): ACTA1, ACTC1, ACVR1, ALDH1A2, BCL2L11, BIRC5, BMI1, BMP2, CACNA1C, CACNA2D1, CCN2, CCNA2, CCNB1, CCND1, CCND2, CCNE1, CD151, CDK1, CDK2, CDK4, CDK6, CDK9, CELF1, CHEK1, CITED2, CLIC5, CTCF, CTNNB1, DLL1, E2F1, E2F3, ERBB4, FBXW7, FGF8, FGFR1, FOXP1, FRS2, GATA4, GJA1, GLI2, HAND2, HCN4, HDAC4, HES1, HIPK1, HIPK2, HMBOX1, HOMER1, HSPA1A, IFI27, IGF1, IGF1R, IRX4, ISL1, JARID2, KCNJ2, KDM6A, KDM6B, KMT5A, LATS1, LATS2, MEF2C, MEIS2, MOB1B, MST1, MYH6, MYH7, MYL2, MYOD1, MYOG, NANOG, NKX2-5, NOTCH1, NOTCH2, NPPA, NPPB, PCNA, PGAM1, POU5F1, PPP1CB, PTEN, RERE, RHOBTB1, S1PR1, SCN5A, SFRP2, SFRP5, SMAD2, SMAD3, SMO, SPAG5, SRF, STAT3, SUZ12, TBX1, TBX18, TBX5, THBS1, VEGFA, WEE1, WNT3, WNT4, ZFPM2
